Paper: PMC7205469
Gene lists read by software from the paper's tables and supplementary files (Rummagene). Names were converted to human gene symbols, whatever the organism studied; row order is not kept.

Column: elife-52985-supp2.docx-0-Target
Caption: primer details: **Supplementary file 2**  List of primers
Genes (10): PARP1, PRKDC, CLP1, DDX5, GAPDH, PABPC1, DDX17, SUPT16H, HNRNPL, CPSF6

Column: elife-52985-supp1.docx-0-Gene
Caption: the knockdown efficiency of, typically, five different shRNAs and selected the three most effective (**Supplementary file 1**)  List of shRNAs
Genes (9): CLP1, DDX5, HNRNPL, DDX17, CPSF6, SUPT16H, PARP1, PRKDC, PABPC1
